Paper: PMC11539376
Source: Rummagene, which extracts columns of genes from supplementary tables. Genes are given as human symbols even where the study used another organism, and not in the table's order.

Column: ijmsv21p2781s1.xlsx-hsa-miR-21-Unnamed_1
Genes (8): ANKRD46, GID4, MINDY2, NFIA, PPP1R3B, RALGPS2, SATB1, SOX5

Column: ijmsv21p2781s1.xlsx-hsa-miR-34a-Unnamed_1
Genes (24): ACSL4, ANKS1A, CDK6, E2F5, FKBP1B, FOSL1, FUT8, LEF1, MTMR9, PDGFRA, PDXK, PEA15, PEG10, PODXL, POU2F1, PPP1R11, RRAS, SNTB2, STX1A, TENT5A, TGIF2, TSN, YY1, ZDHHC16

Column: ijmsv21p2781s1.xlsx-hsa-miR-155-Unnamed_1
Genes (9): CHD9, CKAP5, HNRNPA3, KANSL1, MSI2, RAB3B, RORA, SMAD2, TRIM32
